Source: Rummagene, which extracts columns of genes from supplementary tables. Genes are given as human symbols even where the study used another organism, and not in the table's order.

Genes (7): VCL, TTN, HSPD1, LAMC1, TGM2, MBP, COL17A1
Column: icb201533a.nxml--Gene
Caption: (COL2A1), DSG3 and heat-shock protein 60 (HSPD1), were also present in cells and exosomes (**Table 1**)  Proteomic examples of autoantigens found in cultured TECs and TEC-derived exosomes (cultures 1 and 2)COL2ADSG1, DSG3ENOATTNLAMC1COL17A1VCLLGALS1, LGALS3, LGALS7HSPD1TGM2MBP

Paper: PMC4575951
